Paper: PMC7906908 (part 1 of 2)
Gene lists read by software from the paper's tables and supplementary files (Rummagene). Names were converted to human gene symbols, whatever the organism studied; row order is not kept.

Column: 41564_2020_846_MOESM2_ESM.xlsx-Two-sample_mod_T-Unnamed_10
Caption: two or more unique peptides. c, Proteins enriched in SARS-CoV-2 RNA purifications (Supplementary Table **1**)  Proteins detected by quantitative mass spectrometry in SARS-CoV-2 RNA and RMRP RNA antisense purifications in infected human cells
Genes (551): RPS2, VARS1, SEMG1, ATP1A1, CFL1, DDX1, LIN28B, HNRNPA0, TM9SF4, CPNE1, RPS9, GPI, LGALS7B, CSE1L, ALDH9A1, AGO1, SLC35B2, RPL13, ATP5F1A, RHEB, ANXA7, RPS23, STOM, TUBA4A, PDIA6, DARS1, ARPC1A, H1-3, ECH1, HSP90B1, ANXA1, ACTR2, SRRM2, LMAN1, RACK1, TGM2, IGF2BP3, SACM1L, PDHX, EIF4G1, RBM47, ETHE1, GLS, DDX46, PUM2, RRBP1, HNRNPK, ACACA, NKAPL, RPS14, HNRNPH1, EIF4E, USP10, S100A9, ACADSB, DHX30, FLNB, ATAD3A, DDX39B, CLTC, PITRM1, GSDMA, SRRT, SARDH, UPF1, ARPC1B, CTTN, LARP1, PLEC, RBMS2, SUCLG2, AFG3L2, NQO1, CRAT, PCCA, BCLAF1, SLC25A5, BPHL, NHERF1, RPS10, MYH9, TRA2B, HSD17B10, SLC25A1, HRNR, PA2G4, THNSL1, RPL10A, PRMT1, HSPD1, CYFIP1, H1-2, HDHD5, UBA52, YBX1, XRCC5, APOD, FKBP10, CAPZB, IMMT, EIF3I, RAB2A, CNBP, TM9SF2, SRSF7, GLDC, XRCC6, G3BP2, HNRNPM, SEC23A, HSPE1, HSPA8, RBM4, HSP90AA1, EEF1G, RAN, POF1B, LSM14A, IGF2BP2, PYCR1, SYNCRIP, HSPA1A, HNRNPA3, HNRNPA1, RPL3, SEC61A1, RAC2, GANAB, GDI2, DHX9, ACIN1, CCT6A, PDHB, PRPF8, ALDH6A1, MCM5, SUPT16H, EZR, CUL2, HDLBP, SUCLA2, RPS6KA3, ISOC1, RAB1B, ABCE1, RPL28, LARS2, OAT, RPP30, GART, HSPA4, RPS3A, NDUFS1, ATP2A2, DCD, COX5A, PCCB, RSRC2, ACTB, HNRNPA2B1, PCK2, MCM3, FABP5, TM9SF3, THRAP3, PTBP1, TKT, MCCC1, CLPX, SRSF9, PSMB5, IGF2BP1, PRSS1, MTHFD1L, RTCB, LTF, ACADM, DARS2, H1-5, RPL21, RPP25, DDX17, PGK1, SRSF2, CSDE1, RPL6, PPA2, SRSF6, MOV10, SLC25A3, PABPC4, MYL6, ARF1, UQCRC1, MARCKS, EIF2S2, ADH5, GGCT, RBMS1, SSBP1, DHX15, LGALS3, IDH1, PSMD2, COPB1, COPB2, EIF3E, AKR1C2, TUBB, RPS3, DHCR7, SSB, GSR, AHCY, RPL30, TLN1, LBR, TSFM, EIF2S3B, PURB, KPRP, ACSL3, RBM3, TCP1, DYNC1H1, P4HB, PDHA1, PSMA4, IDH2, PDIA4, FLG, SHMT2, TARS2, RMP64, PEBP1, RPS6, EGFR, FLG2, HSP90AB1, GFPT1, EEF1A1, HERC2, PRDX6, ANXA6, HNRNPAB, CS, TST, H2BC18, SSR4, EIF4A2, MKRN2, NUBPL, NPM1, SLC25A20, HARS2, CAND1, YWHAE, RPL7A, DSG1, PREP, AP2M1, SDHA, ACLY, MUCL1, PIP, ACSF2, YWHAB, PCBP2, H3C15, CCT5, AK4, H1-0, CAD, DHCR24, SCFD1, ARG1, FLNA, RAB14, SPTBN1, HM13, WFS1, ATXN2L, ACTN4, TARS1, HNRNPH3, EIF3B, SRSF3, STIP1, RPL36AL, RPL12, ACACB, RPS12, MDH2, PFN1, ACADVL, HNRNPU, STRAP, DLD, EIF2S1, RPL13A, RPL34, ETFA, PKM, TCOF1, EIF3C, USO1, ALDOA, SRSF5, COPA, PDIA3, DDX3X, EEF2, FASTKD5, SUPT5H, PFKL, GAPDH, CKAP4, CALML5, PRPF19, EIF3D, PMPCA, JUP, CALM3, TAGLN2, CSTA, CASP14, NFS1, HNRNPD, RAB5C, FASTKD4, SON, PRDX2, MIPEP, SLC25A6, CAPRIN1, CDSN, VCP, FASN, GALNT2, GNAI3, RPS5, TIMM44, GALNT1, HMGCL, DDOST, HNRNPDL, EPPK1, PRPF40A, RPL15, RPL27A, RPN2, LARP4, TGM3, YTHDF2, EIF3G, SND1, LRP1, ETFB, GOT2, LDHA, DDX39A, YBX3, TUBA1A, TPI1, POP1, FUBP1, PSMD3, PKP1, A1CF, ECHS1, SERBP1, DDX21, CCT3, HADHA, ADAR, AIP, GATM, DLAT, HSPA5, KHSRP, MMAB, RPL5, LASP1, HSDL2, CALR, RAB6A, ALB, DSTN, FMC1-LUC7L2, PMPCB, ANXA4, CES1, EIF4G3, AZGP1, EIF3L, EIF6, LRPPRC, HADHB, PC, FUBP3, RPL8, AARS2, HNRNPF, FSCN1, EIF4A3, CTSD, PUM1, CYBA, PTGES3, SERPINB12, G3BP1, EARS2, VIL1, SF3B3, RAB7A, ALDH2, VDAC1, MATR3, ALDH4A1, GRSF1, RPL35A, PARP12, SRSF1, ENO1, TUBA8, ANP32A, TTN, ARCN1, G6PD, HNRNPC, PDCD6IP, EIF4B, RPSA, HACD3, SEC24C, EIF4A1, MLEC, RPS26, SUGT1, GSPT1, NARS1, ATP2B1, NIPSNAP1, RPS4X, STT3B, DDB1, MTTP, PTBP3, ACTN1, EIF3A, MCCC2, TECR, ACSS3, ACAA2, PPIF, CNTNAP4, CLUH, PCBP1, OSBP, TRIM56, CAPZA2, IARS2, PPIA, SNRPF, NUCLEOLIN, RAB6D, TUFM, ALDH1A1, CLIC1, FAM120A, ANXA2, AASDHPPT, PPP1CA, SHFL, YWHAG, SRI, PPP1CC, YWHAH, DDX5, UBAP2L, GPATCH8, LONP1, UCHL1, ARL8B, RPS11, POP4, H1-1, AIFM1, PRDX1, ACO2, ACAD9, ALDH18A1, NADK2, YWHAZ, POP7, TUBB4B, CORO1B, EIF5A, RPN1, ACTA1, SNRNP200, RPS8, SCNN1D, LYZ, VWA8, MSI2, HSPA9, ARF5, OGDH, YWHAQ, STT3A, APEH, EIF3H, ALMS1, RAB10, MPST, PPIB, DDX19A, RBMX, SBSN, BLMH, HMGCS1, ATP5F1B, ATP13A1, HNRNPL, PNN, RBBP6, TRAP1, IVD, KPNB1, PABPC1, EIF1AY, RAB1A, ZCCHC3, PGD, SPTAN1, ACAT1, COPG1, APOE, PPP1CB, WDR1, CAP1, ZC3HAV1, RPL18A, DSP, PRDX4, DAD1, CPT2, TXN, EIF4H, PRDX3

Column: 41564_2020_846_MOESM8_ESM.xlsx-Supplementary_Table_7-Supplementary_Table_7; 41564_2020_846_MOESM8_ESM.xlsx-Supplementary_Table_7-Unnamed_1
Caption: binders and regulated host proteins (Fig. 3c, Extended Data Fig. 3d and Supplementary Table **7**)  Protein–protein association network based on STRING v.11 interactions between human proteins in the core SARS-CoV-2 RNA interactome and proteins regulated upon SARS-CoV-2 infection in Huh7 cells
Genes (708): POLR1A, PIK3R2, RBM5, IGF2BP2, RAB12, EXOSC9, DICER1, JUN, TMED10, LMNA, RBL1, CENPH, MRPL3, TGOLN2, PIK3R1, SURF2, CENPU, SART1, APOBEC3B, TCF4, ACTA1, CNBP, CLASP1, CLTB, RPL35A, FOXO3, LARP4, SRSF4, PPP1R18, MAVS, KIF2B, BIRC5, POLR1E, PPID, MAD2L1, TXNDC5, ZNHIT1, GOLGA4, NOP58, C3, FTSJ3, GCC2, RAB33B, WDR75, IMP4, RABGGTB, KRAS, KPNA2, DDX5, ASCC3, GYS2, MRPL28, ACTR1A, GARRE1, ARRB1, PSMD11, EIF2AK1, RELA, RPL36, PDCD4, ILF2, RSL1D1, S100A4, MRPS34, RBL2, POLR2K, CBX4, CRY1, GNL3L, ABI2, GAPDH, SFPQ, MRPL19, UTP15, PPP1R3D, INCENP, RAB31, HNRNPA1, TARS2, S100A11, FN1, ETS2, CTCF, RPS3, RAB3GAP1, RALA, EIF3B, CPSF4, MRPL12, STIP1, XBP1, INSR, RPL37, KIF18A, CD59, AURKB, EIF4A1, NOC4L, RPL6, POLR3A, MATR3, ELF3, C6orf120, WASF3, DDX49, CLPB, TMED3, PARN, UTP4, RBMX, ZNF217, MAP3K7, CENPK, TSLIG3B, FAM114A2, TSLIG1, FDPS, PAFAH1B1, NACA, GADD45GIP1, CACNA1C, ITGB3BP, RPS29, STK11IP, TSLIG3A, NOTCH1, VAMP2, XPC, NOB1, KNL1, BUB1B, MRPL1, DIS3L2, HNRNPH1, DAB2, SRSF6, ARSB, FAF2, SKA1, VRK1, TSC1, YWHAB, GFM1, HNRNPU, MYO9B, STRAP, COG1, TXNL4A, HBS1L, HSPA2, MTDH, KDM3A, DDX47, MOV10, FTH1, FGB, SNRPG, DCTN3, RPS25, ARF1, MRPL16, BUB1, SMAD3, SERPINA1, LMTK2, EIF5A2, MRPL47, GNAS, PPP1CB, EEF2, TRRAP, AGO1, ZWILCH, C1D, MRPS18B, RAB5C, DDX52, EPN2, GTF2F1, CCT3, RPS19, USP9X, CBFB, H2AZ1, DYNLL2, RPL36AL, CLIP1, PRKCD, GMPS, SURF6, BICD2, SCFD1, BCL2L11, PPIL3, NOL6, MRPL44, MRPL21, LCP1, NUFIP1, LTV1, ADAR, EIF4A2, MRPL39, LDLR, EIF3I, DNAJC8, MRPL24, EEFSEC, RPS2, MALSU1, NLK, RPS20, MRPS5, NOS1, EIF5B, PDCD11, NOLC1, AKT1, EIF2S3, HEBP1, CFL1, ZRSR2, GNAQ, EIF4G2, CENPP, RPS10-NUDT3, RPS12, NTS, EIF3G, PWP2, KIF20A, TRAK1, KNG1, SRP14, GLA, COG2, SPDL1, F5, HNRNPA0, KIF2C, HSPB1, SYT1, BOP1, RPL7A, ZNF326, RPN2, FCHO1, SNRPA1, NOTCH2, RAB7A, CLUH, FRRS1, METAP2, POLR3B, CCT4, PABPC5, FTL, RPS18, MRPL2, CREG1, MRPS22, DYNLL1, FKBP5, RCC2, PSMC2, MRPS28, SIN3B, PML, FMN1, RRP15, MTIF3, NME1-NME2, RAB29, ERC1, NOL11, MRPL11, TBL3, RPL9, MBNL2, HDLBP, NDE1, ROCK1, RAF1, RANGAP1, CAPZA1, MYCN, CAPRIN1, PRRC2B, LSM5, SNW1, EED, GTF2E2, PPP1R3B, DSTN, IGF2, GREB1, RTCB, APOBEC3F, SLBP, DOCK4, ARSA, DDX3X, PRMT1, BRIX1, ANXA6, EIF2A, MRTO4, DNAJB1, RSRC1, IMPDH1, USO1, RTCA, SPTBN2, KXD1, NSUN5, GUSB, RPL8, G3BP1, EBP, EDC3, THADA, IARS1, TRIM3, GPSM1, NUF2, HSPA1A, RAB5B, AHNAK, EIF4H, DYNC1I2, EIF1AX, TGFBR2, YWHAZ, FUS, TSR1, UTP14A, TRAPPC4, DBNL, MYO1A, VPS29, G3BP2, MYL12B, SMAP2, MYL6, EARS2, CDKN2B, EIF3F, EIF3M, FMR1, ANXA2, ATXN2L, NCKAP1, PPP1R3C, DNAJA1, MRPS11, EIF1, NKTR, ESPL1, MRPL43, FNBP1L, ACTR6, SPCS3, STAM2, TPRN, NSA2, DDX1, NDC80, EIF3E, CACYBP, MRPL53, PPIG, KDM7A, GGH, TNRC6B, POLR1B, ZFPM1, HSPBP1, SNX5, NOTCH3, UTP6, RABGAP1, RAB8B, PSMG2, MARK3, MTERF3, TRAPPC1, STT3A, HNRNPA2B1, CKAP5, SERBP1, YBX1, NUDC, STAT6, MRPL40, NUP214, SCYL1, CCT8, PUM1, RAB3A, WWTR1, RPL38, CCNB1, SSR1, SH3GL1, RB1, GALNT2, GART, RPL32, SRSF5, UTP25, A1CF, SKA2, RHOB, GNG4, MRPL17, PABPC1, CLIP2, SHOC2, RPS14, MRPS2, RAB3GAP2, FUCA2, NUP107, ORM2, AGA, CDC123, DHX33, AP1S1, SYNCRIP, WDR46, ABCF1, DDX19A, EMG1, SAA1, ARF5, PRPF19, SLC25A5, TRIM2, CENPM, MRPS27, LIN28B, DNM2, UBXN7, RPF2, CHCHD1, NAA38, UTP18, SGO2, CAMK2B, GNL3, PLRG1, RPS16, HNRNPH2, TPD52L1, RPL4, GNAI1, AP3B1, PLEC, GSN, FGG, FRK, CRY2, PAK1, POLR2I, PLK1, CYCS, PPP2R5A, ATP5PO, ZFX, OGDH, THAP9, KCNQ1, ERAL1, MRPL14, KSR1, EIF4B, RBP4, LSM2, ADCY7, GALNT1, PPP2R1B, KNTC1, MYH2, MRPL48, NECAP1, RPS10, POLR2L, DAP3, HSPA8, TMEM208, SEC24D, TRIM71, RRP36, HNRNPA3, ZWINT, LRP2, CXCL5, RAB43, CSDE1, SENP3, NUDT4, TNPO1, S1PR2, TGFBR1, EDF1, SECISBP2, RNASET2, CORO1C, F2, BUD23, VPS51, MYH9, ACTR2, EZH2, BRCA1, YEATS4, MRPS25, RAB6A, SMG7, HTATSF1, WDR36, NHLRC3, GOSR1, ARX, PSMD2, RPL13A, MAPK1IP1L, RPS6KA3, ANP32E, UTP20, RACK1, DENND5A, CDK1, TRAPPC2L, ZFYVE16, MRPS7, IFIT1, RPL15, RPS4X, MRPL41, HEATR1, TTC4, BRK1, OCRL, RPL18, PKN1, PSMC1, CDCA8, RAB42, APOA1, ARHGAP45, ILF3, PNO1, PAPSS1, CENPI, AKAP9, SNRPE, RPS13, TIAL1, CENPF, RAB22A, CCL20, RPL26, APP, GNB1, RPL14, OGT, RTRAF, CLTC, YBX3, GPR37, PTPN1, EIF6, HNRNPF, RAB35, ACLY, EIF3K, PACSIN3, TRPM7, CUL7, MNDA, SCARB2, MRPL34, RPL39, SPTAN1, SPTBN4, PRKCE, CNOT11, PSME3, NR5A2, RPS23, MDM2, NUP37, MAP2K2, MORF4L1, BAIAP2, MRPL49, ERCC6L, EIF2S2, SRSF7, DCTN4, CDC20, EPN1, DHPS, CLTCL1, RAB27B, DHX29, TRIP10, MAP2K1, C5, RIOK3, SMG5, HMX3, TPM3, MYO1E, AKAP11, KDM6B, CENPE, NAA15, BYSL, KDM6A, COPG2, MORF4L2, RPL17, WDR12, DCAF13, RIOK2, NUMA1, LSM14A, STMN1, UBA6, NMD3, MECP2, HABP4, PABPC4, OXA1L, RPL34, SGO1, CCND1, RPS15, UPF1, SND1, LTN1, COXFA4, HINT1, EEF1A2, HDDC3, SH2D4A, RPS27L, PDLIM7, HSPH1, WIPF1, EEF2K, APOB, CDK4, WAPL, CWC15, LYZ, CCNB2, EIF5A, CAMK2D, PSEN1, SRPRB, ADCY6, PTGES3, CCAR1, TSLIG2, GRK2, HHEX, RPS5, TEX10, PRMT3, ERBB2, PPP1CC, MRPL18, ABCE1, SORT1, CDCA5, NCKIPSD, RPL26L1, EXOSC1, MAML3, EGFR, SRRM1, MRPL45, TTR, ARAF, RPL13, TRAPPC6A, RIOK1, FHL3, ANXA1, FIP1L1, HNRNPH3, MRPL55, WASF2, SNRNP200, EIF4G1, TPD52, TGFB1, POLR2F, RPL30, NUFIP2, STAU2, DSN1, MAPKAPK3, DYNC1LI2, CWC27

Column: 41564_2020_846_MOESM5_ESM.xlsx-Supplementary_Table_4-Supplementary_Table_4; 41564_2020_846_MOESM5_ESM.xlsx-Supplementary_Table_4-Unnamed_1
Caption: a protein–protein association network using our expanded RNA interactome (Fig. 2c and Supplementary Table **4**)  Protein–protein association network based on STRING v.11 interactions between human proteins in the expanded SARS-CoV-2 RNA interactome
Genes (90): CCT3, PABPC1, YWHAZ, RPS10, SND1, YBX1, LASP1, RPL8, LIN28B, GDI2, RPS2, PABPC4, RPL13, ANXA1, ATXN2L, SERBP1, YTHDF2, RPS5, ACTB, GALNT1, HNRNPA2B1, EGFR, LARP4, PGK1, PUM1, RPS12, FUBP3, RPL21, CAPRIN1, EIF3E, PCBP2, RPL28, HNRNPL, APOE, HNRNPA0, PPP1CC, PFN1, G3BP2, STIP1, RPS26, CNBP, RPS4X, EEF2, RBMS2, EIF3G, HDLBP, RPL3, DDX1, RPS14, RPS3, ACTR2, PPIA, HNRNPA1, GSPT1, EIF4G1, ACTA1, EIF4B, EIF3C, PPP1CB, EEF1A1, GPI, UPF1, RAB6A, HNRNPAB, EIF3H, TAGLN2, RPS11, CSDE1, SHFL, RAB7A, G3BP1, RTCB, EIF4H, EIF3L, RPL18A, RPL6, MOV10, LSM14A, SCFD1, PEBP1, IGF2BP1, EIF5A, HNRNPA3, SYNCRIP, RPL7A, USO1, DDX3X, RPL36AL, CFL1, RPL15

Column: 41564_2020_846_MOESM9_ESM.xlsx-Supplementary_Table_8-Unnamed_5
Caption: in the transparent circles (Methods). Full GO term analysis is provided in Supplementary Table **8**  Gene Ontology enrichment analysis for protein–protein association network of core SARS-CoV-2 RNA interactome and proteins regulated upon SARS-CoV-2 infection in Huh7 cells. Statistical test: Fisher’s exact test with Benjamini–Hochberg adjustment
Genes (34): LSM14A, EIF4H, HNRNPA1, STIP1, SCFD1, RPS10, USO1, RTCB, ACTR2, CNBP, PABPC1, DDX1, LIN28B, EIF5A, RPS2, RAB6A, CFL1, ANXA1, A1CF, DDX3X, UPF1, SYNCRIP, PPP1CB, MOV10, YBX1, RPS14, RPL6, SND1, EIF3E, RPL13, RPS3, PPP1CC, RPL15, EIF4B

Column: 41564_2020_846_MOESM3_ESM.xlsx-Supplementary_Table_2-Supplementary_Table_2
Caption: The expanded SARS-CoV-**2**  Intersection of the expanded SARS-CoV-2 RNA interactome with published work
Genes (69): RBM47, EEF2, YTHDF2, PABPC1, RPS12, LIN28B, PCBP2, EIF4G1, RPL8, HNRNPL, EIF4H, EIF3H, CAPRIN1, SERBP1, HNRNPA2B1, EIF4B, RPL6, RTCB, DDX1, LARP4, RPS2, A1CF, RPS14, PEBP1, STRAP, SND1, RPL15, EIF3L, IGF2BP1, MSI2, CNBP, EIF3G, RPL28, RPL18A, SYNCRIP, RPL13, PURB, HNRNPA0, RPL3, CSDE1, TAGLN2, RPL21, RPS11, HDLBP, ATP1A1, YBX3, CFL1, RPS3, PFN1, RPS10, LSM14A, G3BP2, G3BP1, MOV10, RPL7A, UPF1, ATXN2L, HNRNPAB, RBMS2, PPIA, IGF2BP2, FUBP3, RPS26, YBX1, RPS5, EIF3E, PABPC4, EEF1A1, HNRNPA3

Column: 41564_2020_846_MOESM3_ESM.xlsx-Supplementary_Table_2-Unnamed_1
Caption: The expanded SARS-CoV-**2**  Intersection of the expanded SARS-CoV-2 RNA interactome with published work
Genes (66): LIN28B, IGF2BP2, EEF1A1, RPL6, DDX3X, HNRNPA3, EIF4G1, PABPC1, CAPRIN1, HNRNPA0, RPL7A, RTCB, SERBP1, EIF4H, MOV10, RPS14, A1CF, SND1, UPF1, LSM14A, G3BP2, PUM1, HNRNPA2B1, DDX1, ATXN2L, YBX3, RPS4X, FUBP3, RAB7A, YBX1, EIF3C, SCFD1, PCBP2, RPS10, G3BP1, EEF2, EIF3G, RBM47, EIF5A, PPIA, EIF4B, HNRNPA1, PABPC4, YTHDF2, SYNCRIP, GPI, HNRNPAB, RPL15, RPL3, GDI2, PURB, PFN1, EIF3L, HNRNPL, RPS3, IGF2BP1, LARP4, GSPT1, STRAP, RPL13, RPL8, CSDE1, HDLBP, RPS2, RPL21, ATP1A1

Column: 41564_2020_846_MOESM3_ESM.xlsx-Supplementary_Table_2-Unnamed_2
Caption: The expanded SARS-CoV-**2**  Intersection of the expanded SARS-CoV-2 RNA interactome with published work
Genes (100): PPIA, RPL15, LARP4, YBX3, IGF2BP2, PFN1, YBX1, PEBP1, LSM14A, CSDE1, PABPC1, TAGLN2, A1CF, PURB, EIF3H, CFL1, STRAP, EEF2, EIF3G, ALMS1, RPL6, RPL28, SND1, CCT3, GALNT1, PPP1CC, RBMS2, LASP1, ACTR2, LIN28B, CAPRIN1, RPS10, EIF1AY, EIF4H, PUM1, SHFL, HNRNPAB, RPL8, SYNCRIP, DDX1, MOV10, G3BP1, RPS5, HNRNPA1, EIF4G1, RPS11, RPL36AL, RBM47, HDLBP, EIF3E, RPL7A, EIF3C, RPL3, RPS4X, HNRNPL, CNBP, EIF4B, RAB6A, RPS14, EIF3L, RPS26, UPF1, GDI2, RPL13, RPS3, RTCB, ATXN2L, YWHAZ, DDX3X, RPS12, FUBP3, RPS2, USO1, PABPC4, ATP1A1, HNRNPA0, PGK1, IGF2BP1, RAB7A, YTHDF2, ACTB, PCBP2, G3BP2, STIP1, RPL21, SERBP1, ANXA1, EIF5A, HNRNPA2B1, RPL18A, GSPT1, MSI2, SRI, PPP1CB, EEF1A1, HNRNPA3, STOM, SCFD1, ACTA1, GPI

Column: 41564_2020_846_MOESM3_ESM.xlsx-Supplementary_Table_2-Unnamed_3
Caption: The expanded SARS-CoV-**2**  Intersection of the expanded SARS-CoV-2 RNA interactome with published work
Genes (64): DDX3X, HNRNPL, SERBP1, ACTB, RPL21, RPL3, EIF3C, HNRNPA3, RPS10, G3BP1, EEF1A1, STIP1, RPL7A, RPS5, PFN1, UPF1, HNRNPA0, LARP4, EIF4B, SCFD1, RPL8, RTCB, HNRNPA2B1, EIF3G, IGF2BP1, RPL28, EIF4G1, PCBP2, RPS11, RPS3, PABPC1, PPIA, EIF3E, RPS12, RPL6, EEF2, RPS26, RPS4X, SND1, HDLBP, HNRNPAB, RPS14, PGK1, EIF3L, ANXA1, LASP1, RPS2, RPL13, TAGLN2, CCT3, GSPT1, CSDE1, EIF5A, YWHAZ, YTHDF2, HNRNPA1, CFL1, RPL15, SYNCRIP, DDX1, ATP1A1, ATXN2L, RPL18A, GDI2

Column: 41564_2020_846_MOESM3_ESM.xlsx-Supplementary_Table_2-Unnamed_4
Caption: The expanded SARS-CoV-**2**  Intersection of the expanded SARS-CoV-2 RNA interactome with published work
Genes (10): PABPC1, RAB7A, EIF4H, G3BP1, STOM, UPF1, MOV10, CSDE1, G3BP2, PABPC4

Column: 41564_2020_846_MOESM11_ESM.xlsx-LARP1_eCLIP_peaks-Unnamed_5
Caption: LARP1 eCLIP peaks and target transcript information (human)
Genes (1827): YTHDC1, EGLN3, LAMA5, EXOC3L4, HNRNPK, TSC1, ATXN2, PKD1, KIAA0232, PLXDC1, ZNF266, EPN1, TBC1D10B, SKAP2, TOMM22, ORM1, HEBP1, PCNX3, SLC25A6, KPNB1, FSCN1, UCK1, KLF13, ZMYM2, ZBTB20, EIF4H, ECT2, GPC5, MAEA, CALR, RBBP7, LAMP2, DDX39B, KDM4A, TBL1X, CORIN, YWHAZ, HNRNPH1, TTC17, DALRD3, PPP1R12C, EP400, ZNF282, POLE3, C11orf24, NT5C2, VPS25, C5orf34, RBM6, GFM2, ATP5F1A, NDUFB11, ANKRD11, EYA4, DNAH17, MAP3K13, PPEF2, PALD1, SLC16A3, CDC42BPA, SRPK1, RERE, NME2, ZNF395, CYP2C18, PLD1, KIAA2012, PKIG, XIRP2, ESPL1, RAD9A, DENND3, CTCF, BAZ1B, NAP1L4, FNDC3A, CDH4, ETS2, CSMD1, ANKMY1, SRRT, DHX37, HDGF, CCAR2, PKM, RPS4X, DTL, TBC1D22A, LIN9, ZNF853, GOLGA8B, CCDC106, CCDC120, WDR4, PLEKHA7, MORF4L1, ABI2, NECAP1, THADA, RPS27A, CAPN13, B4GALT1, KCNQ1, IDH1, RPS24, ERGIC3, SAMD11, TGFB1, NME1-NME2, SCARB1, RABGAP1L, MON2, P4HB, SMUG1, RELN, CBX5, PCNX2, TXNL4A, TPT1, PAQR7, C11orf96, TIRAP, SBF2, HIPK2, POM121L2, NUCKS1, ANKRD40, EHMT2, CARD6, NHSL3, PRRC2B, LZTS3, IQSEC1, MICALL2, RPL8, RSRC1, RNF220, DUSP9, IL4I1, UBXN6, YWHAB, VAPB, TMED9, KLHL15, SERPINH1, RORA, NELFA, DDX49, SLC5A10, USP9Y, RPL36A, TRPV4, CLDN1, IARS1, OGFR, SIVA1, RPL37, PTPRD, FKBP5, FIS1, EXOC3, CTNND1, U2AF2, PDE10A, LRP3, ANGPTL6, MFAP3, PHF20, NHSL2, FNDC3B, BCR, STRN3, BICRA, GNAS, FN3KRP, CLIC6, EIF3G, PTPRF, KIFC1, MCF2L, ZNF865, RFX7, CAMK2N1, SHC3, SNUPN, MAMDC2, RPS5, ASH1L, LMTK1, HDGFL3, AHRR, ATF5, ZNF234, RBM10, KAT6A, RYR2, PIK3CD, TOLLIP, DHRS3, RABL6, CHSY3, GATA3, ZFPM1, ACSL3, SPPL2B, LRRC43, CDC42BPB, RPL21, CHMP3, JCAD, PTPRG, MRPL3, MTHFD1L, GNGT1, MBD6, DNAJC8, CSNK1G2, GAB1, RPL11, NRXN3, COXFA4, TUBA1A, SPIN3, PIGG, ERC1, PDS5A, SLC7A5, PARD3, TLCD4, ANP32B, GALNT7, RPL32, POLR2A, DDX24, FTL, ATXN7L1, SLC25A22, DIP2C, NIM1K, CPSF7, SAFB2, BEST1, RPL5, PSMD6, RPL41, SLC9D1, NIPSNAP1, FKBP1A, WNK1, DENND2A, CHTF18, PRPS2, MRRF, ATXN1, TNPO2, PBX1, GRK2, RAD51B, SEC14L2, SORCS3, RPL19, UBL5, XXYLT1, RAB8B, ATP5F1D, NFAT5, MMP21, COL27A1, EPDR1, GPR141, STK17A, VWCE, CHP1, PIK3R2, NCKAP5, HMGXB3, PPP1R37, USB1, HIC1, PTPRO, GRID1, COG8, MMP24, RAB2A, POLD4, GRM4, CCT7, FTH1, YWHAQ, ZNF48, THRB, H3C14, NUDCD3, KLHDC10, NUCLEOLIN, PEBP1, RPTOR, FIBP, SUPT6H, TFDP1, ARMC6, LDOC1, CASR, AKAP6, LRPAP1, SACK1H, MTF1, CERS2, PCM1, ZNF805, LRP8, TMBIM6, TARBP2, FAM89B, RALB, CDK6, FUBP3, ZNF91, LIG1, INTS3, SARM1, GCDH, AKAP13, SETD5, CLDN3, POFUT2, ARID3A, HNF4G, TAOK3, TJAP1, CCDC200, TGFBI, COMMD10, SLC4A7, ALG3, NHERF2, ACTN4, AP2B1, SEPTIN9, ATP5F1E, HYCC2, CCN4, SMAP1, SCAND3, DESI2, BCL9L, SH3TC1, RPL36A-HNRNPH2, SPG7, SENP6, PMF1-BGLAP, DHRS7B, RHOA, PPL, HIBCH, HMGA1, SPTLC3, H1-0, YWHAE, CDK5R2, TNFRSF12A, RPL22, SIAH1, RPS15A, CDCA8, POM121, SLC39A14, SNX32, TSPAN9, ERF, RPL38, STK3, ATP5MF-PTCD1, CDK12, DLAT, ADGRV1, PPTC7, PCNP, AGO2, G3BP2, ATP8B2, KAT7, UCKL1, RPS9, RPS20, ARFGEF1, INPPL1, IRAK3, PPP2R3B, CALM3, RPS12, FRMPD4, SGCD, SERINC5, HNF4A, DUSP15, RBM14, ENTHD1, NT5E, CDKN2B, EIF1B, NKX3-2, FOXN3, GPC6, RPS14, DNAJC3, HMGCS1, TXNDC16, ATP9B, RBM33, NOL12, THOC5, ADGRG2, SORCS1, SLC26A3, RPS15, CMIP, MYSM1, CSPP1, DNAJB6, COG5, ARL6IP4, SEMA4D, F2RL1, DHX15, TMSB10, TF, NKIRAS1, RRAGD, SERTAD2, ARL13B, GK, MEPCE, ATRX, TPK1, PCDH11Y, BCKDHA, IQCE, CAPZA2, TLN1, PABPN1, AKAP12, HACE1, TJP1, HSPA8, CRADD, CDRT4, SPRED2, LENG8, PCBP2, OBSL1, ECSIT, PCBP4, TMCC3, ARHGEF10L, WDR12, RPS27, SPNS1, TLCD4-RWDD3, MAU2, SLC27A6, EPS15L1, MAPK7, ADIPOR2, TTLL5, FGF12, RBMX, PLCXD1, ATP5MG, FMO5, GAP43, MRPL48, RPL34, KAZN, FOXP1, RUBCNL, ARPC4-TTLL3, DHCR7, SNX9, HK2, CRYAB, USP53, NKX6-2, HSPG2, GNAZ, PIGV, ABCA10, SRRM1, TXNRD1, RMDN2, HHAT, MAP1S, RPL39, SHC1, CD74, RPS18, CCDC175, PPP2R5A, TARDBP, GALNT16, UBE2K, ASB1, RPL17-C18orf32, FGFR3, BRAF, AHNAK, AAMDC, AFP, RPL26, HMCN2, CELSR1, ARHGDIA, WDFY4, SLC12A9, EYS, TPR, VCP, EIF3B, SCN1B, ATP2A2, ACTG1, NPSR1, MGST1, MRPS22, UBXN11, GSKIP, TBC1D20, PHRF1, H4C16, HMGN2, YY1AP1, NBPF19, HUWE1, DHRS7, RFTN2, LRP1B, TIMM17A, TPD52L2, RABEP1, JMJD1C, CAND2, ZNF512B, LRRIQ1, RFC1, NMNAT3, HDIP1, PROSER1, PIN4, NRXN2, C8orf34, PHACTR1, ZNF124, XPO1, MARCHF3, RER1, RNF111, CDH1, TMEM132A, ZNF316, WSCD1, CLN6, DGKD, SLC5A8, PGAP6, PPP6R2, METTL24, AKR1C1, SCN9A, RPL13A, POFUT1, TBL1XR1, SERPINF2, SH3GL3, PTGER4, CHTF8, MRPL33, CD82, GNB1, GABARAP, TAFA1, DNAJA1, PDE3B, RBM3, ZAN, ARHGAP26, PHC2, TNFRSF10B, RNF17, TAF3, SIN3B, HTT, NEDD8-MDP1, CYBC1, EPS8L3, DLG2, SYMPK, RPL37A, TRIM71, SLC25A43, SMIM10L1, LRMDA, SYNE3, MMP24OS, PACSIN2, MYCL, PPP6R3, CLIP2, ZCCHC7, EHMT1, MTPN, DTNA, RPS25, PFKFB1, CDK5RAP2, SHD, BCL2, APOO, GOLGA3, ADGRL2, OOEP, CARD9, AEBP1, HM13, GLDC, AP1G1, ERG28, CHCHD3, ADGRB3, MRPS26, CMTM4, DUSP5, GIMAP1, ADPRHL1, NAIF1, PANK2, GOLGA1, QTGAL, BMPR1A, MAP4K4, ERN1, ATG10, SH3RF1, TPX2, ELFN1, TNFAIP8, KLF15, OCIAD2, TCAF1, TSHZ2, EPS8L1, MSLN, ZNF138, COG2, SLC9C1, SLC35A4, EIF6, TM9SF2, PTPRK, SESTD1, CEP72, SIK3, TXNRD2, SERPINE1, PSMB7, ZNF516, EVA1B, NT5DC2, AUH, CEP120, ATAD2, CCDC86, RBM14-RBM4, ZNF197, EVI5, PKP4, MID1, UBE2E3, PSMD11, FANCE, AZI2, LRFN4, GTF2B, NPIPB12, TAPBP, LRRTM4, CPB2, CERS6, SUN1, SPEN, C10orf105, MAPK14, PLAAT3, TRABD2B, CST3, NAA16, CECR2, SSUH2, PCNX4, PDE3A, HNRNPC, BORCS8-MEF2B, MSI2, RPL15, MARCHF6, LLGL1, RPSA, ELAPOR2, PIGS, PCLO, MLEC, BAIAP2L1, IER5L, SPTAN1, RAI1, CHST15, KANSL3, GLI4, CPSF4, DENND1B, DCUN1D4, GPALPP1, LIN28B, ENAH, KDM2A, RPS28, MSRB1, RAB43, RAB40B, CTPS2, SCAMP4, LRP1, TMEM245, RBM12, ZBTB40, CCDC97, GJA1, NPM1, TRIM41, SEC11A, DRAM1, ESPNL, TMEM107, ROCK2, BLVRA, RPL7A, INO80E, TAB1, AKAP19, URGCP, PKHD1, TLE2, MAN1A1, SACK1D, CFAP47, SND1, CNTNAP2, ZNF133, APOA1, CREB3L2, MKI67, MZT1, FARSB, ADA2, PLS1, KCTD21, TENM3, YEATS2, TYW1, ANO2, RAB7A, PTBP1, CAP1, NOC4L, SLBP, MXD4, EIF3A, BMPER, ZC3H3, GALNT2, ARHGEF2, LPP, EEF1B2, ANKRD30BL, SDAD1, RPL35A, PROX1, EPHA7, PSMG4, SPSB4, CDC42, MEGF8, QSOX2, ASXL1, CSK, DPYSL2, CAVIN1, APOC2, HDAC9, MIDN, MINK1, PLD5, KIF2A, ZNF486, ZNF536, TTC33, HBM, JMY, SDC4, VPS4A, MLXIPL, PPM1G, UBA1, FOXN4, GXYLT2, RPL30, PRRG2, ZBTB45, EFHD2, GRB10, COX6B1, DKK2, ACSS3, CFAP36, VPS52, PFKFB3, PPM1H, FASN, KLF10, TCF20, CDC45, CYB5D1, CELF4, RPS6KA3, RORB, NDST1, VTN, SNRNP25, MLLT6, PRPF39, SOWAHB, ADGRL1, RXRA, STK25, DYNC2I2, MIF, CTNNA3, NPIPB4, OCA2, RIMS2, CUL4A, ATP5MC3, RSPH14, AMBP, MT2A, TMEM170B, ZCCHC3, FAM171A1, DCDC1, C3orf22, ZCCHC14, GOLM1, CARF, LTN1, IP6K1, SPIDR, TBC1D1, DNAAF6, MYH9, BCAR1, TMEM109, CD63, PPARGC1B, TAFA5, ASPSCR1, ACTB, SNAPC3, RELB, GEMIN5, PPP1R3G, ALB, GSE1, HGS, PAX8, ZYG11B, CDH23, INTS4, WDR74, PPIA, USP7, DDTL, DGKI, TP53I13, SCD, ITFG1, USP9X, TXLNA, CTNND2, SOX21, DOCK4, RPS6KA5, ABCC6, DHCR24, ARSI, RPL35, LBX2, KCNT1, LIMK2, KCNK3, NACA, POU2F2, SUGCT, SEC13, RMND5B, NKAIN3, AP2M1, LGALS7, SPSB1, RIMS1, ATXN1L, TAX1BP3, ATP9A, IST1, FRK, ELF2, USP19, CANX, BCL2L1, ACADVL, HFM1, TTC6, CNOT9, S100A11, SMPD4, AMZ1, EIF4B, RPL18, RRM2, SLC12A8, PABIR2, FUT8, H3C15, FRAS1, TMEM161A, TRIT1, B3GALT6, HSD17B12, NREP, SCFD2, IVNS1ABP, NOSIP, ABHD12, ARMC9, KIF24, HMGB3, ZYX, EPHB4, HDAC10, RNFT2, USP31, FAM168B, TMEM176B, HSD17B4, SLC20A2, MEX3C, MADCAM1, CACNB3, VANGL1, FBXL2, BANK1, ACYP2, DLGAP4, H4C3, CUX1, SCFD1, RPL18A, DAP3, ZSWIM2, LASP1, SMOC1, MED13L, SNTB2, EPB41L2, BACH1, ZNF44, C12orf56, ERCC1, PHF10, MAN2A1, SLCO1A2, FAM169A, CHST13, PIP5K1A, OTUB1, SIPA1L1, CCDC152, ADM2, METTL9, FLT4, PDE4DIP, EEF1G, KIF21A, H2AX, MROH1, MEI4, FBL, GAPDH, NPIPB5, TEX11, FFAR4, MAGI3, SLC30A10, IRX2, PRSS22, ATP1A1, PHF13, TMED7-TICAM2, DIAPH1, RNASE11, CCDC17, VMP1, AGAP1, PLBD2, TSNAXIP1, PID1, ARHGAP35, SEC61B, IGDCC3, PLXNB1, SMC4, NDUFV2, PEG10, PABPC4, ME1, MKLN1, NR2F1, FOXJ1, CACNA1C, IGF2BP1, COMMD1, SYNCRIP, GRSF1, SBNO1, GPC3, SH3BP5, NR3C2, MTA3, TMEM258, CSNK2A1, WDR47, RPH3AL, RPL23, MNMIP1, RPS3A, SMAD9, SF3A1, PCCA, TMEM229A, PRDM8, SAFB, MFSD2A, RPS10, TSPAN5, CPT2, RGS6, GIMAP1-GIMAP5, GDF2, GRIK1, RPL31, PRMT2, SDHC, PRR4, SMARCC1, ARHGEF7, ZDHHC8, SMURF1, CLDN5, BEND4, SAMD1, SPCS3, NMT1, KCNJ4, CAPZB, SRCAP, LRRTM3, CBL, WNT1, MAPK12, TP53BP1, OTUD5, SMARCA1, CLASP1, ZNF787, IAPP, SOAT1, DIDO1, HNRNPA2B1, HMGA2, FUS, KCNB1, GRAMD1A, GPAT4, RPL27, ROR1, RPL28, DNM2, AUTS2, NCOA4, BSN, SIRPD, NIBAN2, E2F1, ATL3, SLC10A3, ARRB1, CIC, DRC9, RIPOR2, SEMA4B, SMYD3, IL11RA, SLC6A6, DSTN, CHD7, RPL10, ARHGAP5, PPIB, LZTS2, F13A1, WAPL, HDAC5, PCNX1, TLE1, MYO9B, GMDS, TXN2, LYPLA2, ENOSF1, LHFPL3, FOXO4, ARL6IP1, HYOU1, CERK, EPCAM, ANKS6, SOCS1, HINT1, SPTBN2, ZC3H6, RREB1, STK24, DYNLL2, PTP4A1, RHBDD3, KIAA0586, TRPC6, GSTP1, ZNF704, ADAT3, FGF3, NOS1, AFF1, CPNE1, MUC5AC, IGF2, COX6C, COG4, KCTD19, RAPGEFL1, GID4, CD276, DENND5B, FBRSL1, MRFAP1, ATG101, RNASEH2A, WDSUB1, PNMA6A, LRR1, MYO1C, GAREM1, LSM12, ZNF141, CCSAP, SHC2, DISC1, TRMT61A, ZFP41, PRRC2A, C1orf87, CHMP4B, PSMB3, MAPK10, POLR2E, PCGF3, CSDE1, SSBP3, GCLC, ADAMTSL4, RAB12, BID, ATP5F1B, OSTC, CACNA1G, SKIL, TMC2, ATOX1, MYRF, GPX4, CYTH4, ZNRD2, NFIB, FAM168A, UBE3C, IL40, PMF1, DGLUCY, AGXT, SEPHS1, TEAD3, MAN1B1, NAP1L1, CARD8, FERRY3, UBA52, KDM5C, RBM38, MCAM, RGPD2, JAKMIP3, DENND1A, NBL1, ZMIZ1, TMC6, PRKD1, XPOT, FERMT3, H2BC15, ZNF90, DLL1, MARCHF7, OSBPL10, HOMER1, SCAMP3, HDLBP, ST3GAL6, CDK4, DENND4B, SCARB2, UCHL1, PRRC2C, PLA2G6, HHLA2, PTGFR, LMF1, ZPLD1, HNRNPA0, HIRA, MCC, EIF4EBP2, HPDL, EXOC6B, PTPA, VAMP4, PRC1, MBD5, TRIM39, RNF11, BMP2, GAK, ACSL4, ECHS1, LCMT2, KLHL20, TTL, MYRFL, FCHSD2, SPINK1, LETM1, TNFRSF1A, MAPKAPK3, DNAJC10, RBFOX2, TUFM, TUBA1B, TAF4, CHD2, SNRNP70, NADK, CLASP2, RPL36, PDZRN4, FLVCR2, RPS6, MTUS1, NBPF26, EIF4G2, WEE2, UBTD2, JADE3, IL32, PLEKHJ1, CLK3, PAK2, COPE, AHSG, UQCC1, PPP3R1, PANK3, SMARCD1, ZNF333, RPS11, MGLL, CBY1, GRIPAP1, DDOST, C2orf72, SPMIP2, CORO1B, SUPT3H, FBLN1, CAB39, SLC22A9, ABHD3, PLXNA1, PLEKHA5, H6PD, ACTR1A, BLTP3A, EFCAB11, PIKFYVE, RPS17, FBLN2, TCP1, FBXO16, MICOS10-NBL1, AEBP2, NADSYN1, SHANK2, TUBGCP4, PI4KA, AHCY, ATN1, NEURL2, CD24, LRRC75A, EBF4, ARMH1, YJEFN3, GATA2, TXNDC15, RPS21, PDE4D, IFRD2, LPAR2, IL6ST, EEF1A1, TANC1, SLC4A10, HOXD1, ARHGAP42, RPLP1, BTRC, EEF2, POLN, ROMO1, BCORL1, CTNNB1, NHSL1, SPTBN1, CREBBP, TEX101, RPL4, CFAP54, CRIPT, PPARD, RPS16, CCDC180, EIF1AX, PON2, NUDT19, PLCB4, SRPK2, SYTL2, BIN1, RSF1, KRT18, EDRF1, RASAL2, NUP88, TMED3, GLT8D2, PCSK6, OAZ1, LATS2, BACH2, KIF5C, CARD11, RPS8, ARID5B, ENSA, CTSA, CEBPA, CHCHD2, MTO1, WAS, NID1, GRID2, JTB, PRKCSH, HCFC1, SLCO5A1, TIMM9, SZT2, PDXDC1, GSTM5, SHH, A2M, RPLP2, TRRAP, RALYL, CEP192, PDGFC, HDAC6, FOXO1, ARPC1B, TSPAN14, SMIM29, TRIO, KIF2C, RACK1, NEDD8, SMG5, SORCS2, ASTN1, FAM120A, EDA, PDLIM1, ZNF675, SLC39A11, SLC27A3, USP13, PTPN7, NAA35, LAMP1, NR2F2, NLGN2, SPCS2, GPI, ADD1, SON, ZEB1, ZC3H12B, MCM7, DNAH14, SLC25A11, SF3B3, UGGT1, DENND2B, EDC3, NCOR1, MUC6, TRAF2, MSI1, MACROD1, SLC6A11, POU2F1, ITGA5, MARCKS, NBPF14, EZR, EIF5AL1, TAS2R14, TUBA1C, DLK1, ATXN2L, ABCA13, RPL17, MARK4, MARCKSL1, KDM5A, UBAC2, RALA, CLEC6A, CYB561A3, BABAM2, RGPD4, PRPF19, CHD4, RBP4, TCOF1, CCDC171, RFX2, NOL4L, GRM7, UBP1, SPIRE2, MECOM, MAZ, HIVEP3, SOD1, PDCD6IP, MID1IP1, SERHL2, SERPINA1, HECTD1, IRF2BPL, PRR16, IREB2, HDAC4, FIG4, SURF4, UBE2I, RPS10-NUDT3, ANK3, MET, FARP1, FLNA, NHP2, MIA2, POLA1, MMP15, ADRA2C, AIF1L, MAP2K7, ANXA2, ATP6V0D1, PCDH11X, PSMC3, CHPF2, H2BC17, TKT, CMPK1, PWWP2A, MFN2, SYT1, XRCC1, BAZ2A, FDPS, ARHGEF1, UNC13A, MVB12B, TBC1D3I, VDAC1, CIT, XBP1, PEX26, CLIP1, PIR, NDUFS8, PYGO2, CENPT, VAPA, HSPB1, RNF216, CLU, TPPP, NUP62, SOX12, PABPC1, MAP4, ST6GAL1, TSPAN4, MEF2A, SPRYD7, REEP3, EIF2D, KIF1C, OLFM2, RNF40, PVALEF, SERF2, CBLB, SYNJ2BP-COX16, SMAP2, IP6K2, ASPH, STXBP2, FN1, FANCA, EIF4G1, RHOT2, SLC8A2, VGLL3, MAPK1, HIF1A, EGLN2, PAFAH1B1, NUDC, PLG, ADAMTS19, RPLP0, SACK1G, RASGRP2, SLC35D2, POLR2J2, DNM1L, ACVR1, FRYL, ARPC4, TRIR, PGD, HOOK2, ADAR, IPO7, KIF1B, TDRD12, SNX4, PPP1R12B, ZSWIM6, ZNF444, ISY1-RAB43, TMEM86B, FLOT2, ADCY1, USP36, MNAT1, PDCD6, GET4, RPL13, RAB28, KCND2, BBOX1, B3GNT8, UNC79, NFE2L1, ARFGEF2, RRBP1, ZNF354B, TYRO3, CHD6, PATL1, NSFL1C, APLP2, IER2, SEC14L1, SEC24D, PRH1, TACC1, LSM3, C1QBP, ANAPC2, SLC12A7, IGF1R, RASSF5, TCF25, FAM91A1, SUB1, GRIN2B, STK35, CFL1, MEF2B, SYCP1, EFNA1, OSBP, NELFB, TIMM50, HSPA1B, FGF11, ARHGEF18, INSIG1, LMCD1, RMI2, USP22, PHIP, ANXA6, EIF5A, NUP160, COLQ, PTOV1, RBM19, FGF19, SLC29A2, HNRNPA1, ZNF627, FNBP1L, RAB1B, ATP2B2, TCF12, RPS13, XKR6, COMMD4, NRBP1, RPS23, SCUBE1, DBI, KDELR1, MDGA2, DOCK3, TYMS, MRPL20, PTPRU, KIF3B, ATM, CLCN7, ORMDL3, ENO1, TUBB, NDNF, TOR1AIP1, PPT1, LPIN3, METTL17, INVS, SINHCAF, ARPC5, ASMTL, TNS3, RPL14, CBS, TMEM138, NAA38, PKNOX1, SELENOP, C1GALT1, LZTR1, SLC25A10, AMER1, PDP1, EEF1D, TPM3, VKORC1L1, KPNA7, ALKBH7, UBAP1, YME1L1, UNC45B, CACHD1, FADS2, TNRC18, PIEZO1, RPS3, F5, UNG, MGAT5, MRPL11, C22orf39, UXS1, CLSTN3, MAD1L1, GSPT1, DAZAP1, CROCC, NOTCH2, GPER1, STAU1, HSP90AB1, PTTG1IP, EIF1, PSAP, DNAH9, GLO1, SHF, STEAP1B, ARID1A, PFN1, MYBL2, NUCB2, CNRIP1, EFL1, MEF2D, SLC35F2, RPUSD1, LARP1, PCIF1, PLEKHG1, ERBB3, KPNA1, NHERF1, CAMK2G, TRAK1, SESN2, PTPN4, TAOK2, RAB5B, TRABD2A, GATAD2A, RPL3, MAPKBP1, PROM2, PLCB1, CRLF1, COL26A1, TICAM2, PC, RNF103-CHMP3, PTMA, RPL29, GPS2, GALNT1, QRICH1, S100A9, PTCD1, WRNIP1, HP1BP3, GANAB, RCOR1, HIVEP2, ADAMTS7, NSUN4, FAM120B, G3BP1, PPM1L, LGALS7B, CDR2, UPK1A, PRKDC, RPS19, LYST, KRT8, NSA2, PPIF, ATP5MC2, RALBP1, ELMO1, CHLSN, TRAPPC9, KMT2D, CFAP77, ZBTB46, FBXL18, NGEF, AKAP14, TVP23C-CDRT4, RPL6, PPP2CA, SEC24B, SRRM2
